Paper: PMC9587000
Source: Rummagene, which extracts columns of genes from supplementary tables. Genes are given as human symbols even where the study used another organism, and not in the table's order.

Column: main.nxml--Gene
Caption: quantitative proteomic analysis (Table S3). Interstingly, six mitochondrial proteins were found among BBS10 interactors (**Table 4**)  BBS10 mitochondrial interactorsBAG2TUFMMTHFD1LACAT1GOT2TIMM50
Genes (6): BBS2, BBS9, BBS4, BBS12, BBS1, BBS10

Column: main.nxml--Gene_ID
Caption: quantitative proteomic analysis (Table S3). Interstingly, six mitochondrial proteins were found among BBS10 interactors (**Table 4**)  BBS10 mitochondrial interactorsBAG2TUFMMTHFD1LACAT1GOT2TIMM50
Genes (6): TIMM50, MTHFD1L, TUFM, ACAT1, GOT2, BAG2
